Paper: PMC4676405
Gene lists read by software from the paper's tables and supplementary files (Rummagene). Names were converted to human gene symbols, whatever the organism studied; row order is not kept.

Column: v1.xml-Table_1-GeneSymbol
Genes (26): TRAP1 RET ROBO2 DSTYK FREM2 SOX17 REN TNXB EYA1 FGF20 SIX1 UMOD BMP4 SIX5 FRAS1 AGT AGTR1 HNF1B UPK3A SIX2 CHD1L GATA3 ACE MUC1 SALL1 PAX2
